Source: Rummagene, which extracts columns of genes from supplementary tables. Genes are given as human symbols even where the study used another organism, and not in the table's order.

Genes (58): AARS1, ACLY, ACSF2, AK2, ALDOA, ALKBH5, APOA1, APOA4, APOC1, APOC3, ARF1, BGN, CD274, CD99, CIRBP, COMP, CPT2, CREB1, DCBLD1, DCN, DHRS7, DHX9, ENO1, FASN, FGA, G6PD, HMGB1, IGF2BP3, IKZF1, LCP1, LUM, MDH2, METTL16, MMP3, MRE11, MYC, MYL3, NCOA4, NEDD4, NLRP3, NMNAT1, NUCLEOLIN, P4HB, PDHA1, PFKP, PKM, POSTN, PTBP1, SHMT2, SLC16A1, SNAP91, TFEB, TNNC1, TP53, TPM3, TWIST1, YTHDF1, YY1
Column: thnov15p1787.nxml-Table_2-Species

Paper: PMC11780532
